Source: Rummagene, which extracts columns of genes from supplementary tables. Genes are given as human symbols even where the study used another organism, and not in the table's order.

Genes (222): PDE2A, P2RX1, TMEM132C, PPP1R1A, PYDC5, LPCAT3, ARG1, CHRDL1, FAM107A, CEACAM6, ACTG2, OBSCN, GJB2, CNN1, CSRP1, LYVE1, IL12RB2, CFD, TJP1, CHUK, FHL1, SNCG, FABP4, SAA1, C7, GGT1, CD36, PPARG, MMRN1, GABRP, OXTR, EEF1A2, ZFP36, GPIHBP1, MFAP4, IL13RA1, TTBK1, CXCL2, VWF, IL19, DUSP1, PITX3, TIMP4, PIGR, CNN3, MMP11, FOLR2, KCNIP2, STAC2, REG3G, LGALS12, ABCA8, PCDH17, LYZ, PLA2G2A, CCL19, ITIH5, RBP7, GYG2, CELA1, CLEC3B, NKAIN1, MMP13, PCOLCE2, DGAT2, CAV1, APLP2, HSPB6, TIPE2, IL33, COMP, CNTFR, PAMR1, PKD1L1, PLIN1, GPR35, PTGS2, CLDN5, CLU, HBB, COL10A1, TMIGD2, AQP7, MPP2, FOS, PCDHB15, G0S2, APOD, SAA2, CIDEC, TNXB, MATN2, PTGDS, LTF, ID4, CRYAB, FN1, NLRP2, FCGR1A, PCDHGB2, TINAGL1, MEOX1, HCK, TAC4, ACKR1, TSPAN7, GIMAP7, SIGLEC10, SEMA3G, S100B, GPD1, ADAMTS12, FOSB, AOC3, TRIM29, TJP2, TNFSF10, KRT5, PNMA1, NFATC3, MUCL1, DPT, PTPN23, KIT, PDK4, CCDC88B, SLC19A3, THRSP, CX3CL1, FEM1C, CCL21, SFRP1, CIDEA, SDC1, TBXA2R, HSPB7, PLIN4, TMEM37, VEGFD, TGFBR2, SOD3, GPX3, ADIPOQ, PCDHA1, SPP1, INHBA, ALDH1A1, SCARA5, PI16, GPC3, TXNIP, SORBS1, NGFR, CDH9, ENPP2, ADAMTS1, LEP, LRRC15, CAVIN2, FDCSP, RASD1, MAOA, BTNL9, TAFA3, FMO2, PCDHB2, SVEP1, IL22RA1, CSF2RB, LPL, PCDH9, MEOX2, ADH1B, TNS1, CD276, CDHR3, ITM2A, SYNM, TOP2A, KRT17, CD70, UGT1A6, UFL1, NR4A1, NPR1, GPAM, AQP1, CES1, DEPP1, PCDHB16, KRT14, ITGA7, GSN, CD300LG, S1PR1, LIPE, TGFBR3, IGFBP6, PLPP4, MME, CLDN12, EGR1, RBP4, TRARG1, PLAC9, ACACB, PRKAR1A, CDO1, VSIG10L2, KRT1, MMP1, COL11A1, PALMD, CCDC69, HLA-DQA1, ABI3BP, ICAM5, COL17A1, JCHAIN, MYH11, KLF4, SELP
Column: Table_1.xlsx-Table_S2-Table_S2_Publicly_available_metagene-specific_gene_signatures_used_in_the_study
Caption: TCGA tumors (including TNBC tumors) that can be found in the Supplementary Table ( **Table S1**)  Click here for additional data file

Genes (66): CD70, CNN3, CHUK, CD276, PCDHB16, CCDC88B, UFL1, TNFSF10, TJP2, CEACAM6, SIGLEC10, VSIG10L2, LPCAT3, ICAM5, CDHR3, OBSCN, TAC4, PTPN23, TJP1, MPP2, CSRP1, CLU, NFATC3, REG3G, TBXA2R, ARG1, FCGR1A, GGT1, SDC1, CELA1, P2RX1, PCDH9, PCDH17, PKD1L1, CDH9, LYZ, FEM1C, TINAGL1, IL19, APLP2, IL22RA1, PITX3, KRT1, PCDHB15, PCDHA1, HCK, PYDC5, PTGS2, PCDHB2, PRKAR1A, TAFA3, GPR35, PNMA1, ADAMTS12, CLDN12, CSF2RB, NLRP2, IL12RB2, TMIGD2, HLA-DQA1, TTBK1, UGT1A6, TRIM29, PCDHGB2, IL13RA1, TIPE2
Column: Table_1.xlsx-Table_S3-Table_S3_Immune-related_metabolic_processes
Caption: TCGA tumors (including TNBC tumors) that can be found in the Supplementary Table ( **Table S1**)  Click here for additional data file

Genes (159): COL17A1, ADH1B, ADIPOQ, GPIHBP1, MMP1, CDO1, GSN, TIMP4, KRT17, LYVE1, NR4A1, CNTFR, MMP11, C7, PLPP4, ALDH1A1, ENPP2, CCL19, MMRN1, VWF, IL33, RASD1, KRT5, LRRC15, PDK4, ACACB, THRSP, SAA2-SAA4, GPC3, KIT, ABCA8, CES1, MME, GPD1, ACKR1, FDCSP, FAM107A, COL11A1, PDE2A, PTGDS, PLIN4, MUCL1, HBB, SLC19A3, PPARG, HBA2, RBP7, CHRDL1, KLF4, ID4, FOS, VEGFD, ADAMTS1, CAV1, ITM2A, CNN1, SCARA5, TNS1, CLDN5, LGALS12, TMEM132C, TSPAN7, EEF1A2, CCDC69, FOLR2, SORBS1, GJB2, PLA2G2A, HSPB6, FMO2, PPP1R1A, PAMR1, GABRP, LIPE, TXNIP, JCHAIN, AQP7, DUSP1, SPP1, LEP, PLAC9, PLIN1, LPL, GIMAP7, DPT, FABP4, IGFBP6, STAC2, ZFP36, FN1, GPX3, G0S2, ITIH5, FOSB, INHBA, SVEP1, PI16, S1PR1, APOD, RBP4, AOC3, NKAIN1, NGFR, COL10A1, SEMA3G, SOD3, TGFBR2, FHL1, CRYAB, SAA2, MATN2, CLEC3B, CFD, MFAP4, MYH11, CXCL2, SAA1, TOP2A, ABI3BP, CIDEC, DGAT2, HSPB7, ITGA7, ACTG2, TNXB, SELP, CCL21, CD300LG, PCOLCE2, CD36, NPR1, KCNIP2, ECRG4, DEPP1, COMP, TGFBR3, MEOX1, AQP1, LTF, CX3CL1, PIGR, S100B, EGR1, TMEM37, MMP13, CAVIN2, SYNM, CIDEA, SFRP1, SNCG, OXTR, MEOX2, GPAM, MAOA, KRT14, GYG2, TRARG1, PALMD, BTNL9
Column: Table_1.xlsx-Table_S4-Table_S5_Results_of_gene_differential_expression_analysis_in_this_study
Caption: TCGA tumors (including TNBC tumors) that can be found in the Supplementary Table ( **Table S1**)  Click here for additional data file

Genes (148): ENPP2, SAA2, LPL, FABP4, AOC3, TMEM37, FOS, KLF4, GPAM, HBA2, TOP2A, IL33, SAA1, S1PR1, PPP1R1A, DGAT2, MMP13, ACKR1, PDE2A, PALMD, PLIN4, TNXB, CAVIN2, ADH1B, TIMP4, NPR1, ID4, FOLR2, PPARG, CNTFR, MAOA, TRARG1, PAMR1, GJB2, TGFBR2, SCARA5, ALDH1A1, PLA2G2A, S100B, RASD1, COMP, NR4A1, DPT, FAM107A, TNS1, SEMA3G, MFAP4, NGFR, CDO1, MME, ITGA7, CIDEC, IGFBP6, CD36, RBP7, COL17A1, ITIH5, GPX3, LRRC15, CRYAB, HSPB7, SLC19A3, FHL1, SYNM, CXCL2, VEGFD, EGR1, PLPP4, SOD3, VWF, LYVE1, FOSB, INHBA, SNCG, LEP, CD300LG, THRSP, KCNIP2, ADAMTS1, PLIN1, CCL19, KIT, DEPP1, PI16, CLEC3B, SORBS1, GABRP, GPC3, LIPE, OXTR, TGFBR3, ADIPOQ, ITM2A, HBB, STAC2, CES1, ECRG4, C7, AQP1, DUSP1, ABCA8, MATN2, SFRP1, CHRDL1, AQP7, CAV1, SPP1, COL11A1, MMP11, MMRN1, CNN1, ZFP36, SAA2-SAA4, GPD1, PCOLCE2, PDK4, KRT14, BTNL9, GSN, SVEP1, ABI3BP, CX3CL1, TSPAN7, TXNIP, RBP4, PLAC9, MYH11, GPIHBP1, COL10A1, LGALS12, ACACB, NKAIN1, CLDN5, MEOX1, GYG2, FMO2, FN1, MEOX2, HSPB6, TMEM132C, CCDC69, CCL21, G0S2, SELP, MUCL1, ACTG2, CFD, CIDEA
Column: Table_1.xlsx-Table_S5-Table_S6_Prognostic_genes_of_TNBC_obtained_by_univariate_Cox_regression_algorithm_in_this_study
Caption: TCGA tumors (including TNBC tumors) that can be found in the Supplementary Table ( **Table S1**)  Click here for additional data file

Paper: PMC10292819
